Gene lists read by software from the paper's tables and supplementary files (Rummagene). Names were converted to human gene symbols, whatever the organism studied; row order is not kept.

Genes (1411): A2M, ABCA1, ABCA6, ABCA8, ABCC9, ABI3BP, ABL1, ABL2, ABLIM1, ACP5, ACSL1, ACTA2, ACTB, ACTN1, ACTN4, ACVRL1, ADA2, ADAM15, ADAM17, ADAM9, ADAMTS1, ADAMTS4, ADAMTS5, ADCY4, ADD1, ADD3, ADGRF5, ADGRL4, ADH1B, ADH5, ADI1, ADIRF, AEBP1, AFDN, AGO3, AHCYL1, AHR, AIF1, AK6, AKAP1, AKAP12, AKAP13, AKR1A1, AKR1B1, AKR1C1, ALCAM, ALDH1A1, ALDH1A3, ALDH2, ALOX5, ALOX5AP, AMD1, ANGPTL1, ANK2, ANK3, ANKH, ANKRD12, ANTXR1, ANXA1, ANXA11, ANXA2, ANXA5, ANXA6, AOPEP, AOX1, AP1B1, AP1S2, AP2S1, APLP2, APOC1, APOD, APOE, APOLD1, APP, AQP1, ARF4, ARGLU1, ARHGAP10, ARHGAP18, ARHGAP21, ARHGAP29, ARHGDIB, ARHGEF12, ARID5B, ARL1, ARL13B, ARL2, ARL4A, ARL4C, ARL8B, ARPC1B, ARPC2, ARPC3, ARPC5, ARRB2, ASAH1, ASAP1, ASPN, ATF3, ATF4, ATG3, ATOX1, ATP13A3, ATP1A1, ATP1B3, ATP2A2, ATP2B1, ATP6AP1, ATP6AP2, ATP6V0B, ATP6V0C, ATP6V0D1, ATP6V1B2, ATP6V1F, ATRAID, AXL, AZI2, B2M, B3GNT5, B4GALT1, BACH1, BAG3, BASP1, BAZ1A, BCAM, BCAT1, BCL11B, BCL2A1, BDH2, BEX3, BGN, BICC1, BID, BLVRB, BMPR2, BOC, BORCS7, BPNT2, BRI3, BRIX1, BST2, BTG1, BTG2, BTG3, BZW1, BZW2, C11orf96, C12orf57, C1QA, C1QB, C1QBP, C1QC, C1R, C1S, C1orf162, C1orf21, C3, C3AR1, C5AR1, C7, CAB39L, CADM1, CALCRL, CALD1, CALM1, CALM2, CALU, CAMK2N1, CAPG, CAT, CAV1, CAVIN1, CAVIN2, CAVIN3, CCDC47, CCDC50, CCDC71L, CCDC80, CCDC85B, CCDC88A, CCL2, CCL3, CCL3L1, CCL4, CCL4L2, CCL5, CCN1, CCN2, CCT2, CD14, CD151, CD163, CD2, CD24, CD248, CD302, CD320, CD34, CD37, CD3D, CD3E, CD3G, CD4, CD44, CD52, CD59, CD63, CD68, CD69, CD74, CD79A, CD81, CD83, CD84, CD86, CD9, CD93, CD99, CDC37, CDC42EP3, CDH11, CDH19, CDH5, CDK2AP1, CDKN1A, CDV3, CEBPB, CEBPD, CEBPZ, CEP170, CERCAM, CFD, CFH, CFI, CHCHD10, CHD1, CHIC2, CHL1, CHMP1B, CHPF, CHRDL1, CHSY1, CILP, CKAP4, CKB, CKLF, CLDN5, CLEC11A, CLEC12A, CLEC14A, CLEC7A, CLIC4, CLU, CMTM6, CNDP2, CNN2, CNN3, CNOT6L, CNPY3, COL10A1, COL11A1, COL12A1, COL14A1, COL15A1, COL16A1, COL18A1, COL1A1, COL1A2, COL3A1, COL4A1, COL4A2, COL5A1, COL5A2, COL6A1, COL6A2, COL6A3, COL8A1, COLEC12, COMT, COPRS, COPS8, COPZ2, COQ10B, CORO1C, COTL1, COX7A1, COXFA4L3, CPE, CPM, CPQ, CPVL, CPXM1, CPXM2, CREG1, CRIM1, CRIP1, CRIP2, CRISPLD2, CRTAP, CRYAB, CSF1, CSF1R, CSF2RA, CSF3R, CSRP1, CST3, CST7, CSTA, CSTB, CTHRC1, CTNNA1, CTNNAL1, CTNNB1, CTNND1, CTSA, CTSB, CTSC, CTSD, CTSF, CTSH, CTSK, CTSL, CTSS, CTSV, CTSZ, CTTN, CXCL12, CXCL14, CXCL16, CXCL2, CXCL3, CXCL8, CXCR4, CYB5D1, CYB5R3, CYBA, CYBB, CYBRD1, CYCS, CYFIP1, CYP1B1, CYP2E1, CYRIA, CYYR1, DAB2, DAD1, DBI, DCAF13, DCN, DDR2, DDX21, DDX24, DHX15, DIMT1, DKK3, DLC1, DNAJA1, DNAJB1, DNAJB9, DNAJC2, DOCK10, DOCK2, DOCK9, DPT, DPYD, DPYSL2, DPYSL3, DSE, DST, DSTN, DUSP1, DUSP2, DYNLRB1, DYRK3, EBF1, ECE1, ECM2, ECSCR, EDIL3, EEA1, EFEMP1, EFEMP2, EFHD2, EGFL7, EGFL8, EGFR, EGR1, EGR3, EHD4, EID1, EIF1AX, EIF1B, EIF2S1, EIF3B, EIF3J, EIF4A1, EIF4A3, EIF4E, EIF5A, EIF5B, ELF1, ELK3, ELL2, ELN, ELOC, ELOVL5, EMCN, EMILIN1, EMILIN2, EMP1, EMP2, EMP3, ENG, EPAS1, EPB41L2, EPB41L3, EPHX1, ERF, ERLEC1, ERRFI1, ESAM, ESD, ESYT2, ETF1, ETS1, ETS2, EVA1B, EZR, F10, F3, FABP5, FAM107A, FAM114A1, FAM3C, FAP, FBLN1, FBLN2, FBLN5, FBN1, FBP1, FBXO32, FCER1G, FCGR2A, FCGR3A, FCGR3B, FCGRT, FCHO2, FEM1C, FERMT2, FERMT3, FGF2, FGF7, FGFR1, FGL2, FHL1, FILIP1L, FKBP10, FKBP1A, FKBP9, FLNA, FLT1, FMOD, FN1, FNIP2, FOS, FOSB, FOSL1, FOXO3, FPR1, FRMD6, FRZB, FSTL1, FSTL3, FTH1, FTL, FUNDC2, FXYD1, FYB1, FYN, FZD1, G0S2, G3BP1, GAA, GABARAP, GADD45A, GADD45B, GALNT1, GARRE1, GAS6, GAS7, GASK1B, GATAD2A, GCLM, GEM, GFPT2, GGT5, GIMAP4, GIMAP7, GINM1, GLIPR2, GLIS3, GLRX, GLT8D2, GLUL, GM2A, GNA13, GNAI2, GNAQ, GNAS, GNB4, GNG11, GNG12, GNL3, GNPNAT1, GNS, GOLGA2, GOLIM4, GOLM2, GOPC, GPAA1, GPATCH4, GPC3, GPCPD1, GPM6B, GPNMB, GPR183, GPR34, GPRC5A, GPX3, GPX4, GPX8, GRB2, GRINA, GRN, GRPEL1, GSN, GSPT1, GSTM3, GSTO1, GSTP1, GTPBP4, H3-3A, H3-3B, HAS1, HAS2, HAVCR2, HBEGF, HCFC1R1, HCK, HCLS1, HCST, HDAC7, HDLBP, HEG1, HERPUD1, HES1, HES4, HEXA, HEXB, HIC1, HIF1A, HIGD1A, HIPK3, HLA-B, HLA-C, HLA-DMA, HLA-DMB, HLA-DPA1, HLA-DPB1, HLA-DQA1, HLA-DQB1, HLA-DRA, HLA-DRB1, HLA-DRB5, HLA-E, HLA-F, HMOX1, HNMT, HNRNPA0, HNRNPAB, HS6ST1, HSP90AA1, HSP90AB1, HSPA1A, HSPA1B, HSPA8, HSPB6, HSPB8, HSPD1, HSPE1, HSPG2, HSPH1, HTRA1, HTRA3, HYAL2, HYCC1, ICAM2, ID1, ID2, ID3, ID4, IDS, IER2, IER3, IER5, IFI16, IFI27, IFI27L2, IFI30, IFITM2, IFITM3, IFNGR1, IFNGR2, IFT57, IGF1, IGFBP2, IGFBP3, IGFBP4, IGFBP5, IGFBP6, IGFBP7, IGSF6, IL10RB, IL13RA1, IL18, IL1B, IL1R1, IL32, IL6, IL6ST, IL7R, ILF2, ILK, INHBA, INMT, INS, INSIG1, IPO5, IPO7, IQGAP1, IQGAP2, IRAK3, IRF1, IRF8, ISG20, ISLR, ITGA2B, ITGA5, ITGA6, ITGAV, ITGAX, ITGB1, ITGB1BP1, ITGB2, ITGB5, ITGB8, ITGBL1, ITIH5, ITM2A, ITM2B, ITPRIPL2, IVNS1ABP, JAM2, JAML, JCHAIN, JMJD1C, JUN, JUND, KCNE4, KCTD12, KDELR1, KDELR2, KDM6B, KDR, KDSR, KHDRBS3, KIAA1217, KIF1B, KLF2, KLF4, KLF9, KLHL21, KPNA2, KPNA4, KRT18, KRT8, KTN1, KYNU, LACTB, LAIR1, LAMA2, LAMA4, LAMB1, LAMB2, LAMC1, LAMP1, LAMP2, LAP3, LAPTM4A, LAPTM5, LARP4, LARP6, LATS2, LCP1, LCP2, LDHA, LEPROT, LEPROTL1, LGALS1, LGALS3, LGALS3BP, LGALS9, LGI4, LGMN, LHFPL2, LHFPL6, LIFR, LIMA1, LIMS1, LIMS2, LIPA, LITAF, LMAN1, LMCD1, LMNA, LMO2, LOX, LOXL1, LPP, LRP1, LRP11, LRP12, LRPAP1, LRRC59, LSAMP, LST1, LTA4H, LTBP1, LTBP2, LTBP3, LTBP4, LUM, LUZP1, LY86, LY96, LYN, LYZ, M6PR, MACF1, MACROH2A1, MAF, MAFB, MAFF, MAFG, MAGED2, MAN1A1, MAN2B1, MAP1B, MAP1LC3A, MAP2K1, MAP2K3, MAP3K20, MAP3K8, MAP4, MAP4K5, MAPK6, MARCKS, MAT2A, MBNL1, MBNL2, MCL1, MCRIP1, MCUB, MDK, MED13L, MEDAG, MEF2A, MEF2C, METAP2, METRN, METRNL, MFAP2, MFAP4, MFAP5, MFGE8, MFHAS1, MFSD1, MFSD11, MGAT1, MGAT4A, MGP, MGST1, MGST2, MIA, MICU1, MIDN, MLF1, MMP11, MMP14, MMP19, MMP2, MMP21, MMP23B, MMRN2, MNDA, MORF4L2, MOSMO, MPEG1, MPZL1, MRC1, MRC2, MRFAP1, MRPL32, MRPL33, MRTFB, MS4A4A, MS4A6A, MS4A7, MSN, MSR1, MSRB3, MSX1, MT1A, MT1E, MT1M, MT1X, MT2A, MTHFD2, MTUS1, MXD1, MXRA5, MXRA7, MXRA8, MYADM, MYC, MYDGF, MYH9, MYL6B, MYL9, MYLK, MYO1B, MYOF, MZB1, N4BP2L2, NAA15, NAA38, NAA50, NAMPT, NBL1, NCALD, NCF2, NCKAP1, NCKAP1L, NCOA4, NCOA7, NCOR2, NDN, NDRG1, NDUFA12, NDUFB7, NDUFS4, NEDD9, NEGR1, NENF, NEXN, NFATC1, NFATC2, NFE2L2, NFIA, NFIB, NFIC, NFIL3, NFIX, NFKB1, NFKBIA, NFKBIZ, NHERF2, NID1, NINJ1, NIP7, NME1, NME2, NNMT, NOLC1, NOP16, NOP56, NOP58, NOSTRIN, NOTCH3, NOTCH4, NPC2, NPDC1, NPM1, NR2F1, NR2F2, NR4A1, NR4A2, NR4A3, NRIP1, NRP1, NRP2, NRXN1, NTRK2, NUCLEOLIN, NUDT4, NUP153, NUPR1, NXT1, OAF, OAT, OAZ1, ODC1, OGFRL1, OGN, OLFML2B, OLFML3, OLR1, OMD, OSMR, OSTC, OTUD4, P4HB, PABPC4, PALLD, PALM2AKAP2, PALMD, PAM, PAPPA, PARVA, PARVG, PCDH17, PCOLCE, PCOLCE2, PCSK5, PDCD4, PDGFRA, PDGFRB, PDGFRL, PDLIM1, PDLIM2, PDLIM3, PDLIM4, PDLIM5, PDXK, PEA15, PEAK1, PEBP1, PECAM1, PER2, PFDN2, PFN1, PGD, PGM3, PGRMC1, PHLDA1, PHLDB1, PHPT1, PICALM, PID1, PIK3C2A, PIK3R3, PILRA, PIM1, PITPNB, PLAAT3, PLAC9, PLAGL1, PLAT, PLAUR, PLBD1, PLCB1, PLD3, PLEK, PLEKHB2, PLIN2, PLOD2, PLP1, PLPP1, PLPP3, PLS3, PLSCR1, PLSCR4, PLTP, PLVAP, PLXDC2, PLXND1, PMEPA1, PMP22, PNO1, PNPLA8, PNRC1, PNRC2, PODN, PODXL, POLR3G, POSTN, PPA1, PPDPF, PPFIBP1, PPIB, PPIC, PPIF, PPP1R14A, PPP1R15B, PPP2CB, PPP2R5C, PPT1, PRDX1, PRDX6, PRELP, PRICKLE2, PRNP, PROS1, PRRX1, PRSS23, PSAP, PSME2, PTEN, PTGDS, PTMS, PTPN1, PTPN11, PTPN12, PTPN13, PTPN6, PTPRB, PTPRC, PTPRE, PTPRM, PTTG1IP, PTX3, PXDC1, PXDN, PYCARD, QKI, RAB11A, RAB13, RAB21, RAB31, RAB34, RAB5C, RAB7A, RAB8B, RABAC1, RABGEF1, RAC2, RALA, RAMP2, RAMP3, RAN, RAP1B, RAP2B, RARRES2, RASGEF1B, RASSF4, RBBP6, RBM47, RBM8A, RBMS3, RBP1, RBX1, RCN1, RCN3, RDH10, RDX, REL, RESF1, REXO2, RGCC, RGS1, RGS10, RGS11, RGS2, RHEB, RHOA, RHOB, RHOBTB3, RHOC, RHOQ, RHOU, RILPL2, RNASE1, RNASE4, RNASE6, RNASEK, RNASET2, RND3, RNF13, RNF130, RNF149, ROBO4, RPF2, RPL28, RPS15A, RPS27, RPS27L, RPS29, RRBP1, RRP15, RSL1D1, RTL8C, RTN4, RUNX1, RUNX3, RYBP, S100A10, S100A11, S100A13, S100A16, S100A4, S100A6, S100A8, S100A9, S100B, S1PR1, SAMD4A, SAMHD1, SAMSN1, SARAF, SASH1, SAT1, SBDS, SCARA5, SCN7A, SCPEP1, SDC2, SDCBP, SEC11C, SEC14L1, SEC31A, SELENOK, SELENOM, SELENOP, SELENOS, SELENOW, SEMA3B, SEMA3C, SEPTIN11, SERBP1, SERINC3, SERP1, SERPINA1, SERPINB1, SERPINB6, SERPINE1, SERPINE2, SERPINF1, SERPING1, SERPINH1, SERTAD1, SFPQ, SFRP1, SFRP2, SFRP4, SGCE, SGK1, SH3BGRL3, SH3BP5, SH3D19, SH3PXD2A, SH3PXD2B, SHANK3, SIRPA, SLC11A1, SLC15A3, SLC16A1, SLC16A3, SLC19A2, SLC1A3, SLC1A5, SLC25A33, SLC25A37, SLC25A44, SLC2A3, SLC31A2, SLC38A2, SLC39A14, SLC3A2, SLC43A2, SLC44A1, SLC7A7, SLC8A1, SLCO2A1, SLCO2B1, SLIT2, SLIT3, SMAP2, SMARCA1, SMCHD1, SMIM3, SMOC2, SMS, SNX10, SNX2, SNX21, SNX3, SOAT1, SOCS3, SOD1, SOD2, SOD3, SOX18, SOX2, SOX4, SPARC, SPARCL1, SPART, SPATS2L, SPCS3, SPHK1, SPI1, SPINK1, SPON1, SPON2, SPP1, SPRY1, SPRY2, SPSB1, SPTAN1, SPTBN1, SPTSSA, SQSTM1, SRGAP1, SRGN, SRM, SRP14, SRPX, SRSF2, SRSF4, SRSF5, SRSF7, SSPN, SSR3, SSR4, ST3GAL1, STAT2, STK17B, STK4, STMN1, STOM, STRAP, STX11, STX12, STXBP2, SUB1, SULF1, SULF2, SVEP1, SVIL, SWAP70, SYAP1, SYK, SYNE2, SYNGR2, TACC1, TAF13, TAGLN, TAGLN2, TAMALIN, TASOR2, TAX1BP3, TBCB, TBXAS1, TCEAL4, TCEAL8, TCEAL9, TCF4, TCIRG1, TENT5A, TET2, TFAM, TFPI, TFRC, TGFB1I1, TGFBI, TGFBR2, TGFBR3, TGIF1, THBD, THBS1, THBS2, THEMIS2, THY1, TIE1, TIMP1, TIMP2, TIMP3, TIPARP, TJP1, TKT, TLE1, TLNRD1, TLR2, TLR4, TM4SF1, TMBIM4, TMED5, TMEM14C, TMEM176A, TMEM176B, TMEM204, TMEM258, TMEM98, TMOD3, TMSB10, TMT1A, TNFAIP2, TNFAIP3, TNFAIP6, TNFAIP8, TNFRSF10B, TNFRSF12A, TNFRSF1A, TNFRSF1B, TNFSF10, TNFSF13, TNFSF13B, TNS2, TNXB, TOB2, TOMM40, TOMM5, TOP1, TP53BP2, TPM1, TPM2, TPM4, TPP1, TREM1, TREM2, TRIB1, TRIO, TSC22D1, TSC22D2, TSC22D3, TSHZ2, TSPAN4, TSPO, TTC3, TTYH3, TUBA1A, TUBA1C, TUBB, TUBB2A, TUBB3, TUBB4B, TUBB6, TXLNA, TXLNG, TXN, TXNIP, TXNRD1, TYMP, TYROBP, UACA, UAP1, UBC, UBE2D3, UGDH, UPP1, USF2, USP12, USP53, UTP11, UTRN, VAMP5, VAMP8, VASN, VASP, VCAN, VCL, VEGFA, VEGFB, VGLL3, VGLL4, VIM, VKORC1, VMP1, VSIG4, VWA1, VWF, WAS, WASF2, WASL, WBP4, WDR43, WNK1, WTAP, WWTR1, XBP1, YBX1, YBX3, YIF1A, YWHAE, YWHAG, YWHAH, ZBTB16, ZBTB20, ZBTB21, ZEB1, ZEB2, ZFAND5, ZFHX3, ZFP36L1, ZFP36L2, ZNF106, ZNF267, ZNF593, ZNF706, ZNF800, ZSWIM6
Column: 12876_2026_4726_MOESM9_ESM.xls-combined_markers-Supplementary_Table_S10_Single_cell_clustering_marker_gene_list

Genes (1392): A2M, ABCA1, ABCA6, ABCA8, ABCC9, ABI3BP, ABL1, ABL2, ABLIM1, ACP5, ACSL1, ACTA2, ACTB, ACTN1, ACTN4, ACVRL1, ADA2, ADAM15, ADAM17, ADAM9, ADAMTS1, ADAMTS4, ADCY4, ADD1, ADD3, ADGRF5, ADGRL4, ADH1B, ADH5, ADI1, ADIRF, AEBP1, AFDN, AGO3, AHCYL1, AHR, AIF1, AK6, AKAP12, AKAP13, AKR1A1, AKR1B1, AKR1C1, ALCAM, ALDH1A1, ALDH1A3, ALDH2, ALOX5, ALOX5AP, AMD1, ANGPTL1, ANK2, ANK3, ANKH, ANKRD12, ANTXR1, ANXA1, ANXA2, ANXA5, ANXA6, AOPEP, AOX1, AP1B1, AP1S2, AP2S1, APLP2, APOC1, APOD, APOE, APOLD1, APP, AQP1, ARF4, ARGLU1, ARHGAP10, ARHGAP18, ARHGAP21, ARHGAP29, ARHGDIB, ARHGEF12, ARID5B, ARL1, ARL13B, ARL2, ARL4A, ARL4C, ARL8B, ARPC1B, ARPC2, ARPC3, ARPC5, ARRB2, ASAH1, ASAP1, ASPN, ATF3, ATF4, ATG3, ATOX1, ATP13A3, ATP1A1, ATP1B3, ATP2A2, ATP2B1, ATP6AP1, ATP6AP2, ATP6V0B, ATP6V0C, ATP6V0D1, ATP6V1B2, ATP6V1F, ATRAID, AXL, AZI2, B2M, B3GNT5, B4GALT1, BACH1, BAG3, BASP1, BAZ1A, BCAM, BCAT1, BCL11B, BCL2A1, BDH2, BEX3, BGN, BICC1, BID, BLVRB, BMPR2, BOC, BORCS7, BPNT2, BRI3, BRIX1, BST2, BTG1, BTG2, BTG3, BZW1, BZW2, C11orf96, C12orf57, C1QA, C1QB, C1QBP, C1QC, C1R, C1S, C1orf162, C1orf21, C3, C3AR1, C5AR1, C7, CAB39L, CADM1, CALCRL, CALD1, CALM1, CALM2, CALU, CAMK2N1, CAPG, CAT, CAV1, CAVIN1, CAVIN2, CAVIN3, CCDC47, CCDC50, CCDC71L, CCDC80, CCDC85B, CCDC88A, CCL2, CCL3, CCL3L1, CCL4, CCL4L2, CCL5, CCN1, CCN2, CCT2, CD14, CD151, CD163, CD2, CD24, CD248, CD302, CD320, CD34, CD37, CD3D, CD3E, CD3G, CD4, CD44, CD52, CD59, CD63, CD68, CD69, CD74, CD79A, CD81, CD83, CD84, CD86, CD9, CD93, CD99, CDC37, CDC42EP3, CDH11, CDH19, CDH5, CDK2AP1, CDKN1A, CDV3, CEBPB, CEBPD, CEBPZ, CEP170, CERCAM, CFD, CFH, CFI, CHCHD10, CHD1, CHIC2, CHL1, CHMP1B, CHPF, CHRDL1, CHSY1, CILP, CKAP4, CKB, CLDN5, CLEC11A, CLEC14A, CLEC7A, CLIC4, CLU, CMTM6, CNDP2, CNN2, CNN3, CNOT6L, CNPY3, COL10A1, COL11A1, COL12A1, COL14A1, COL15A1, COL16A1, COL18A1, COL1A1, COL1A2, COL3A1, COL4A1, COL4A2, COL5A1, COL5A2, COL6A1, COL6A2, COL6A3, COL8A1, COLEC12, COMT, COPRS, COPS8, COPZ2, COQ10B, CORO1C, COTL1, COX7A1, COXFA4L3, CPE, CPM, CPQ, CPVL, CPXM1, CPXM2, CREG1, CRIM1, CRIP1, CRIP2, CRISPLD2, CRTAP, CRYAB, CSF1, CSF1R, CSF2RA, CSF3R, CSRP1, CST3, CST7, CSTA, CSTB, CTHRC1, CTNNA1, CTNNAL1, CTNNB1, CTNND1, CTSA, CTSB, CTSC, CTSD, CTSF, CTSH, CTSK, CTSL, CTSS, CTSZ, CTTN, CXCL12, CXCL14, CXCL16, CXCL2, CXCL3, CXCL8, CXCR4, CYB5D1, CYB5R3, CYBA, CYBB, CYBRD1, CYCS, CYFIP1, CYP1B1, CYRIA, CYYR1, DAB2, DAD1, DBI, DCAF13, DCN, DDR2, DDX21, DDX24, DHX15, DIMT1, DKK3, DLC1, DNAJA1, DNAJB1, DNAJB9, DNAJC2, DOCK10, DOCK2, DOCK9, DPT, DPYD, DPYSL2, DPYSL3, DSE, DST, DSTN, DUSP1, DUSP2, DYNLRB1, DYRK3, EBF1, ECE1, ECM2, ECSCR, EDIL3, EEA1, EFEMP1, EFEMP2, EFHD2, EGFL7, EGFL8, EGFR, EGR1, EGR3, EHD4, EID1, EIF1AX, EIF1B, EIF2S1, EIF3B, EIF3J, EIF4A1, EIF4A3, EIF4E, EIF5A, EIF5B, ELF1, ELK3, ELL2, ELN, ELOC, ELOVL5, EMCN, EMILIN1, EMILIN2, EMP1, EMP2, EMP3, ENG, EPAS1, EPB41L2, EPB41L3, EPHX1, ERF, ERLEC1, ERRFI1, ESAM, ESD, ESYT2, ETF1, ETS1, ETS2, EVA1B, EZR, F10, F3, FABP5, FAM107A, FAM114A1, FAM3C, FAP, FBLN1, FBLN2, FBLN5, FBN1, FBP1, FBXO32, FCER1G, FCGR2A, FCGR3A, FCGR3B, FCGRT, FCHO2, FEM1C, FERMT2, FERMT3, FGF2, FGF7, FGFR1, FGL2, FHL1, FILIP1L, FKBP10, FKBP1A, FKBP9, FLNA, FLT1, FMOD, FN1, FNIP2, FOS, FOSB, FOSL1, FOXO3, FPR1, FRMD6, FRZB, FSTL1, FSTL3, FTH1, FTL, FUNDC2, FXYD1, FYB1, FYN, FZD1, G0S2, G3BP1, GAA, GABARAP, GADD45A, GADD45B, GALNT1, GARRE1, GAS6, GAS7, GASK1B, GATAD2A, GCLM, GEM, GFPT2, GGT5, GIMAP4, GIMAP7, GINM1, GLIPR2, GLIS3, GLRX, GLT8D2, GLUL, GM2A, GNA13, GNAI2, GNAQ, GNAS, GNB4, GNG11, GNG12, GNL3, GNPNAT1, GNS, GOLGA2, GOLIM4, GOLM2, GOPC, GPATCH4, GPC3, GPCPD1, GPM6B, GPNMB, GPR183, GPR34, GPRC5A, GPX3, GPX4, GPX8, GRB2, GRINA, GRN, GRPEL1, GSN, GSPT1, GSTM3, GSTO1, GSTP1, GTPBP4, H3-3A, H3-3B, HAS1, HAS2, HAVCR2, HBEGF, HCFC1R1, HCK, HCLS1, HCST, HDAC7, HDLBP, HEG1, HERPUD1, HES1, HES4, HEXA, HEXB, HIC1, HIF1A, HIGD1A, HIPK3, HLA-B, HLA-C, HLA-DMA, HLA-DMB, HLA-DPA1, HLA-DPB1, HLA-DQA1, HLA-DQB1, HLA-DRA, HLA-DRB1, HLA-DRB5, HLA-E, HLA-F, HMOX1, HNMT, HNRNPA0, HNRNPAB, HS6ST1, HSP90AA1, HSP90AB1, HSPA1A, HSPA1B, HSPA8, HSPB6, HSPB8, HSPD1, HSPE1, HSPG2, HSPH1, HTRA1, HTRA3, HYAL2, HYCC1, ICAM2, ID1, ID2, ID3, ID4, IDS, IER2, IER3, IER5, IFI16, IFI27, IFI27L2, IFI30, IFITM2, IFITM3, IFNGR1, IFNGR2, IFT57, IGF1, IGFBP2, IGFBP3, IGFBP4, IGFBP5, IGFBP6, IGFBP7, IGSF6, IL10RB, IL13RA1, IL18, IL1B, IL1R1, IL32, IL6, IL6ST, IL7R, ILF2, ILK, INHBA, INMT, INS, INSIG1, IPO5, IPO7, IQGAP1, IQGAP2, IRAK3, IRF1, IRF8, ISG20, ISLR, ITGA5, ITGA6, ITGAV, ITGAX, ITGB1, ITGB1BP1, ITGB2, ITGB5, ITGB8, ITGBL1, ITIH5, ITM2A, ITM2B, ITPRIPL2, IVNS1ABP, JAM2, JAML, JCHAIN, JMJD1C, JUN, JUND, KCNE4, KCTD12, KDELR1, KDELR2, KDM6B, KDR, KDSR, KHDRBS3, KIAA1217, KIF1B, KLF2, KLF4, KLF9, KLHL21, KPNA2, KPNA4, KRT18, KRT8, KTN1, KYNU, LACTB, LAIR1, LAMA2, LAMA4, LAMB1, LAMB2, LAMC1, LAMP1, LAMP2, LAP3, LAPTM4A, LAPTM5, LARP4, LARP6, LATS2, LCP1, LCP2, LDHA, LEPROT, LEPROTL1, LGALS1, LGALS3, LGALS3BP, LGALS9, LGI4, LGMN, LHFPL2, LHFPL6, LIFR, LIMA1, LIMS1, LIMS2, LIPA, LITAF, LMAN1, LMCD1, LMNA, LMO2, LOX, LOXL1, LPP, LRP1, LRPAP1, LRRC59, LSAMP, LST1, LTA4H, LTBP1, LTBP2, LTBP3, LTBP4, LUM, LUZP1, LY86, LY96, LYN, LYZ, M6PR, MACF1, MACROH2A1, MAF, MAFB, MAFF, MAFG, MAGED2, MAN1A1, MAN2B1, MAP1B, MAP1LC3A, MAP2K1, MAP2K3, MAP3K20, MAP3K8, MAP4, MAP4K5, MAPK6, MARCKS, MAT2A, MBNL1, MBNL2, MCL1, MCRIP1, MCUB, MDK, MED13L, MEDAG, MEF2A, MEF2C, METAP2, METRN, METRNL, MFAP2, MFAP4, MFAP5, MFGE8, MFHAS1, MFSD1, MGAT1, MGAT4A, MGP, MGST1, MGST2, MIA, MICU1, MIDN, MLF1, MMP11, MMP14, MMP19, MMP2, MMRN2, MNDA, MORF4L2, MOSMO, MPEG1, MPZL1, MRC1, MRC2, MRFAP1, MRPL32, MRPL33, MRTFB, MS4A4A, MS4A6A, MS4A7, MSN, MSR1, MSRB3, MSX1, MT1A, MT1E, MT1M, MT1X, MT2A, MTHFD2, MTUS1, MXD1, MXRA5, MXRA7, MXRA8, MYADM, MYC, MYDGF, MYH9, MYL6B, MYL9, MYLK, MYO1B, MYOF, MZB1, N4BP2L2, NAA15, NAA38, NAA50, NAMPT, NBL1, NCALD, NCF2, NCKAP1, NCKAP1L, NCOA4, NCOA7, NCOR2, NDN, NDRG1, NDUFA12, NDUFB7, NDUFS4, NEDD9, NEGR1, NENF, NEXN, NFATC1, NFATC2, NFE2L2, NFIA, NFIB, NFIC, NFIL3, NFIX, NFKB1, NFKBIA, NFKBIZ, NHERF2, NID1, NINJ1, NIP7, NME1, NME2, NNMT, NOLC1, NOP16, NOP56, NOP58, NOSTRIN, NOTCH3, NOTCH4, NPC2, NPDC1, NPM1, NR2F1, NR2F2, NR4A1, NR4A2, NR4A3, NRIP1, NRP1, NRP2, NRXN1, NTRK2, NUCLEOLIN, NUDT4, NUP153, NUPR1, NXT1, OAF, OAT, OAZ1, ODC1, OGFRL1, OGN, OLFML2B, OLFML3, OLR1, OMD, OSMR, OSTC, OTUD4, P4HB, PABPC4, PALLD, PALM2AKAP2, PALMD, PAM, PAPPA, PARVA, PARVG, PCDH17, PCOLCE, PCSK5, PDCD4, PDGFRA, PDGFRB, PDGFRL, PDLIM1, PDLIM2, PDLIM3, PDLIM4, PDLIM5, PDXK, PEA15, PEAK1, PEBP1, PECAM1, PER2, PFDN2, PFN1, PGD, PGM3, PGRMC1, PHLDA1, PHLDB1, PHPT1, PICALM, PID1, PIK3C2A, PIK3R3, PILRA, PIM1, PITPNB, PLAAT3, PLAC9, PLAGL1, PLAT, PLAUR, PLBD1, PLCB1, PLD3, PLEK, PLEKHB2, PLIN2, PLOD2, PLP1, PLPP1, PLPP3, PLS3, PLSCR1, PLSCR4, PLTP, PLVAP, PLXDC2, PLXND1, PMEPA1, PMP22, PNO1, PNPLA8, PNRC1, PNRC2, PODN, PODXL, POSTN, PPA1, PPDPF, PPFIBP1, PPIB, PPIC, PPIF, PPP1R14A, PPP1R15B, PPP2CB, PPP2R5C, PPT1, PRDX1, PRDX6, PRELP, PRICKLE2, PRNP, PROS1, PRRX1, PRSS23, PSAP, PSME2, PTEN, PTGDS, PTMS, PTPN1, PTPN12, PTPN13, PTPN6, PTPRB, PTPRC, PTPRE, PTPRM, PTTG1IP, PTX3, PXDC1, PXDN, PYCARD, QKI, RAB11A, RAB13, RAB21, RAB31, RAB34, RAB5C, RAB7A, RAB8B, RABAC1, RABGEF1, RAC2, RALA, RAMP2, RAMP3, RAN, RAP1B, RAP2B, RARRES2, RASGEF1B, RASSF4, RBBP6, RBM47, RBM8A, RBMS3, RBP1, RBX1, RCN1, RCN3, RDH10, RDX, REL, RESF1, REXO2, RGCC, RGS1, RGS10, RGS2, RHEB, RHOA, RHOB, RHOBTB3, RHOC, RHOQ, RHOU, RILPL2, RNASE1, RNASE4, RNASE6, RNASEK, RNASET2, RND3, RNF13, RNF130, RNF149, ROBO4, RPF2, RPL28, RPS15A, RPS27, RPS27L, RPS29, RRBP1, RRP15, RSL1D1, RTL8C, RTN4, RUNX1, RUNX3, RYBP, S100A10, S100A11, S100A13, S100A16, S100A4, S100A6, S100A8, S100A9, S100B, S1PR1, SAMD4A, SAMHD1, SAMSN1, SARAF, SASH1, SAT1, SBDS, SCARA5, SCN7A, SCPEP1, SDC2, SDCBP, SEC11C, SEC14L1, SEC31A, SELENOK, SELENOM, SELENOP, SELENOS, SELENOW, SEMA3B, SEMA3C, SEPTIN11, SERBP1, SERINC3, SERP1, SERPINA1, SERPINB1, SERPINB6, SERPINE1, SERPINE2, SERPINF1, SERPING1, SERPINH1, SERTAD1, SFPQ, SFRP1, SFRP2, SFRP4, SGCE, SGK1, SH3BGRL3, SH3BP5, SH3D19, SH3PXD2A, SH3PXD2B, SHANK3, SIRPA, SLC11A1, SLC15A3, SLC16A1, SLC16A3, SLC19A2, SLC1A3, SLC1A5, SLC25A33, SLC25A37, SLC25A44, SLC2A3, SLC31A2, SLC38A2, SLC39A14, SLC3A2, SLC43A2, SLC44A1, SLC7A7, SLC8A1, SLCO2A1, SLCO2B1, SLIT2, SLIT3, SMAP2, SMARCA1, SMCHD1, SMIM3, SMOC2, SMS, SNX10, SNX2, SNX3, SOAT1, SOCS3, SOD1, SOD2, SOD3, SOX18, SOX2, SOX4, SPARC, SPARCL1, SPART, SPATS2L, SPCS3, SPHK1, SPI1, SPINK1, SPON1, SPON2, SPP1, SPRY1, SPRY2, SPSB1, SPTAN1, SPTBN1, SPTSSA, SQSTM1, SRGAP1, SRGN, SRM, SRP14, SRPX, SRSF2, SRSF4, SRSF5, SRSF7, SSPN, SSR3, SSR4, ST3GAL1, STAT2, STK17B, STK4, STMN1, STOM, STRAP, STX11, STX12, STXBP2, SUB1, SULF1, SULF2, SVEP1, SVIL, SWAP70, SYAP1, SYK, SYNE2, SYNGR2, TACC1, TAF13, TAGLN, TAGLN2, TAMALIN, TASOR2, TAX1BP3, TBCB, TBXAS1, TCEAL4, TCEAL8, TCEAL9, TCF4, TCIRG1, TENT5A, TET2, TFAM, TFPI, TFRC, TGFB1I1, TGFBI, TGFBR2, TGFBR3, TGIF1, THBD, THBS1, THBS2, THEMIS2, THY1, TIE1, TIMP1, TIMP2, TIMP3, TIPARP, TJP1, TKT, TLE1, TLNRD1, TLR2, TLR4, TM4SF1, TMBIM4, TMED5, TMEM14C, TMEM176A, TMEM176B, TMEM204, TMEM258, TMEM98, TMOD3, TMSB10, TMT1A, TNFAIP2, TNFAIP3, TNFAIP6, TNFAIP8, TNFRSF10B, TNFRSF12A, TNFRSF1A, TNFRSF1B, TNFSF10, TNFSF13, TNFSF13B, TNS2, TNXB, TOB2, TOMM40, TOMM5, TOP1, TP53BP2, TPM1, TPM2, TPM4, TPP1, TREM1, TREM2, TRIB1, TRIO, TSC22D1, TSC22D2, TSC22D3, TSHZ2, TSPAN4, TSPO, TTC3, TTYH3, TUBA1A, TUBA1C, TUBB, TUBB2A, TUBB3, TUBB4B, TUBB6, TXLNA, TXLNG, TXN, TXNIP, TXNRD1, TYMP, TYROBP, UACA, UAP1, UBC, UBE2D3, UGDH, UPP1, USF2, USP12, USP53, UTP11, UTRN, VAMP5, VAMP8, VASN, VASP, VCAN, VCL, VEGFA, VEGFB, VGLL3, VGLL4, VIM, VKORC1, VMP1, VSIG4, VWA1, VWF, WAS, WASF2, WASL, WBP4, WDR43, WNK1, WTAP, WWTR1, XBP1, YBX1, YBX3, YIF1A, YWHAE, YWHAG, YWHAH, ZBTB16, ZBTB20, ZBTB21, ZEB1, ZEB2, ZFAND5, ZFHX3, ZFP36L1, ZFP36L2, ZNF106, ZNF267, ZNF593, ZNF706, ZNF800, ZSWIM6
Column: 12876_2026_4726_MOESM9_ESM.xls-combined_markers-Unnamed_7

Paper: PMC13101390
